Gene lists read by software from the paper's tables and supplementary files (Rummagene). Names were converted to human gene symbols, whatever the organism studied; row order is not kept.

Genes (13): CACNA1H, CRLF1, EGFL8, GCNT3, OSBPL6, PKD2L2, RAI14, SAMD11, SAXO5, SLC12A1, SLC26A5, UTY, WDR38
Column: fendo-11-558344.nxml--Gene_ID
Caption: detected in D-T2DM patients compared with healthy control (fold change >1.5, P < 0.05). **Tables 3**  The top 10 up-regulated and down-regulated mRNAsUTYFERP1GCNT3SAMD11PKD2L2CRLF1SLC26A5WDR38AC131971.1C3orf65MT-ND1SLC12A1MT-ND2CACNA1HMT-ND4LEGFL8C19orf45OSBPL6RAI14MT-CYB

Genes (17): CACNA1H, CRLF1, EGFL8, GCNT3, MT-CYB, MT-ND1, MT-ND2, MT-ND4L, OSBPL6, PKD2L2, RAI14, SAMD11, SAXO5, SLC12A1, SLC26A5, UTY, WDR38
Column: fendo-11-558344.nxml--Gene_name

Paper: PMC7680858
